Paper: PMC5147874
Gene lists read by software from the paper's tables and supplementary files (Rummagene). Names were converted to human gene symbols, whatever the organism studied; row order is not kept.

Column: pone.0167220.s003.docx-0-t-test
Caption: [49]. Full details of the sample preparation and protocol is presented in supplementary material (**S3 File**)  Additional real-time quantitative PCR information.Contains full statistical analysis and methods.(DOCX)  Click here for additional data file
Genes (5): GAD1 TSC22D1 DRD1 GRIN2B DRD2
